Paper: PMC2970572
Gene lists read by software from the paper's tables and supplementary files (Rummagene). Names were converted to human gene symbols, whatever the organism studied; row order is not kept.

Column: pone.0013798.s006.xls-Sheet1-Unnamed_5
Caption: The annotations of the identified promoter and their host genes can be found in **Table S3**  Annotations of predicted promoters of intronic microRNAs.(0.05 MB XLS)  Click here for additional data file
Genes (43): AKT2, ALDH4A1, ATF2, ATG4D, ATP5MK, CACNG8, CCNB1IP1, CDC37, CPSF1, CTDSP1, DALRD3, DAPK3, DDIT3, DGCR8, DNM2, EIF4A2, EML2, EPCAM, GIPR, HNRNPK, LIN7A, LMBRD2, MCM7, MEST, MGAT4B, NELFE, NOP56, NSRP1, PLEC, PLEKHJ1, PPARGC1B, PTMA, RPS6KA4, SCRIB, SKA2, SMC4, SREBF1, SRSF2, TMEM258, TUFT1, VPS39, WDR82, ZNRF2
